Paper: PMC5161687
Gene lists read by software from the paper's tables and supplementary files (Rummagene). Names were converted to human gene symbols, whatever the organism studied; row order is not kept.

Column: NIHMS805890-supplement-supp_table2.xlsx-Table3c_-_TF_UP-Extended_Data_Table_3c_Upstream_regulator_transcription_factor_analysis_of_upregulated_DEGs_upon_DR_in_wt_and_Ercc1
Caption: parallels between both DR responses, consistent with overlapping Gene Ontology pathways and transcription factors (**Supplementary Table 2**)
Genes (27): FOXO4, SOX3, HOXA10, CEBPA, NFE2L2, KMT2D, SREBF2, FOXO1, SMARCB1, FOXC2, SOX1, JUN, SIRT2, HIF1A, MLXIPL, CEBPB, STAT6, KLF4, GATA1, SREBF1, FOXO3, HNF1A, GMNN, PPARGC1A, CREB1, LHX1, MYC

Column: NIHMS805890-supplement-supp_table2.xlsx-Table3c_-_TF_UP-Unnamed_6
Caption: parallels between both DR responses, consistent with overlapping Gene Ontology pathways and transcription factors (**Supplementary Table 2**)
Genes (14): PPARGC1A, SMARCB1, TP73, KMT2D, LHX1, CEBPB, HNF1A, CEBPA, TP63, MYC, PAX7, NRIP1, FOXO3, NFE2L2

Column: NIHMS805890-supplement-supp_table2.xlsx-Table3d_-_TF_DOWN-Extended_Data_Table_3d_Upstream_regulator_transcription_factor_analysis_of_downregulated_DEGs_upon_DR_in_wt_and_Ercc1
Caption: parallels between both DR responses, consistent with overlapping Gene Ontology pathways and transcription factors (**Supplementary Table 2**)
Genes (26): NUPR1, NFATC2, GATA1, CEBPA, LHX1, TP73, SPI1, IRF5, NFKB1, STAT1, HNF4A, IRF7, HSF1, GFI1, STAT3, MYC, GLI1, HNF1A, STAT4, HIF1A, CTNNB1, CCND1, TRIM24, IRF3, EZH2, FOXO1

Column: NIHMS805890-supplement-supp_table2.xlsx-Table3d_-_TF_DOWN-Unnamed_6
Caption: parallels between both DR responses, consistent with overlapping Gene Ontology pathways and transcription factors (**Supplementary Table 2**)
Genes (9): TP53, RELA, CTNNB1, GFI1, STAT1, LHX1, HNF1A, TP73, NFATC2
